Gene lists read by software from the paper's tables and supplementary files (Rummagene). Names were converted to human gene symbols, whatever the organism studied; row order is not kept.

Genes (1519): LOC102723407, ADTRP, UBE2J1, YWHAE, LGALS2, MYBL1, MX2, CCDC50, LAG3, KRT5, DAPP1, MND1, MIS18BP1, HELLS, SNRNP25, KIF14, HERPUD1, SGK1, TIMP1, AHNAK, FBN1, RAB31, DUSP2, SYK, CANX, ENHO, HLA-DPB1, CD300LF, IL1R2, AIF1, C3AR1, TBC1D9, SAMHD1, SH2D1A, MXD1, VASP, SECTM1, TMEM176A, MDK, GPAT3, CCR1, IRF1, TOX2, QPCT, PHF19, NCOR2, C12orf75, FAM110A, BEX1, IFI44L, TUBA4A, HOXA5, FCRL2, CD34, CRYM, ISG15, S100B, H4C3, PKMYT1, CCNE2, GCA, IRF8, SMC4, SSR3, CPPED1, DDIT4, RNASET2, CRELD2, P4HB, MKI67, MCEMP1, SPRED1, CCND1, SERPINF1, TMEM8B, LAIR2, KIF20B, CRYBG3, CCL4, ENPP1, BCL2, TRAT1, GZMH, EREG, TAGLN, SCT, FRMD4B, ARMH1, E2F1, DSP, MTURN, SLC25A5, STRBP, H3C3, CACNA2D3, LAP3, ASAP1, LILRB3, PIM2, ZBP1, CLIC4, MCM4, DNASE1L3, TNS1, ALCAM, AFF3, LRP1, ZFP36, CD22, GNLY, KIF2C, PVALB, PCDH9, P2RX5, CALHM6, MARCKS, TXNDC11, ITM2A, FCRL5, CLU, IL3RA, DUSP5, CLMB, NET1, LRRC25, PPP1R15A, KCNA5, CYP46A1, PHEX, MS4A7, MYC, SLC15A3, COTL1, ADGRG6, SSR4, CDH23, DEPDC1, CTSS, HIPK2, KIF18B, VMP1, NR4A1, NOTCH2, FLT3, RGS16, HTR1F, MACROD2, BCL6, XBP1, CIB2, PID1, ZNF385A, PEA15, EPB41L3, GUCY1A1, PTMS, PRF1, FGD6, FNIP2, FSCN1, OSCAR, STMN1, PILRA, DNTT, CYTL1, FOXM1, NFAM1, VMO1, HBA1, UBE2D1, LST1, TNFRSF1B, HOXA3, RGCC, TBC1D4, MANF, TCIRG1, SLC35F3, CAVIN1, COBLL1, MCM3, PIMREG, MAP1A, ITGB1, NME1, RNASE2, PELI1, BLNK, ANPEP, SPATS2, NFE2, PLSCR1, BACE2, FCRL6, FANCI, PCNA, IGFBP7, DUSP6, PTPRS, FOSB, CREB5, CADM1, HSPD1, KIF11, EPHA2, SNX22, COL1A1, PKIG, XAF1, CD27, CPED1, CCR6, ALOX5, SOX4, TROAP, HLA-DPA1, RUFY3, CD59, ACTR2, TENT5C, ZNF366, KYNU, ZEB2, FGFBP2, FAXDC2, PAX5, VCAN, CLMN, TYROBP, NOSIP, SLC41A2, HMGB2, STAT2, FMNL2, NCAPG, UGCG, LCNL1, NLRP3, FCHSD2, IL1B, LIMS1, TEX9, IL1RN, ITGB3, KIF15, PRMT2IP, DLGAP5, PLXNA4, CREG1, TTC39A, GASK1B, HLA-DRB1, FPR2, CDC20, ACRBP, IFIT3, FABP5, CD1C, SMIM24, TXN, RAB30, CRYGD, NEURL1, GATA2, ITGA2B, PYCARD, PGD, SFT2D2, RRM1, GBP1, ZFHX3, CD8A, NUCB2, CDKN3, WDR76, RNF144B, PLEKHO1, LTK, LYL1, DENND5B, MACROH2A1, VIM, HYOU1, SPARC, SH2D1B, GPR155, CD93, RABGAP1L, TXK, DUSP1, PYHIN1, ITGAM, CCL3, S100A6, BIRC5, XCL1, TGFBI, MAP3K1, CTSB, ATG3, CLEC1B, HDC, CD40, PDGFA, PTGS2, FCGRT, JAML, H2AZ1, H3C10, IFI44, CLEC4F, KCNE3, TMEM156, PADI4, HLA-DRA, HVCN1, TGFBR3, TPD52, KLRC1, DRD4, CHML, PPP1R14A, IER3, BRCA2, ESCO2, IGFBP4, LCN2, SIGLEC10, HMGB1, LIMA1, MPIG6B, CES1, CDKN1C, LMNA, CD38, MGST2, STIL, ANXA1, PLXNC1, RBBP8, RARA, PLXDC2, KLRD1, HMGN2, ANKRD9, MRC1, UBE2C, FCGR2A, CD74, MARCO, SPINK2, GPR183, GBP5, PAG1, MYCT1, TPM4, CD163, TNFRSF4, STAB1, CDC42EP2, H1-3, CKAP2L, TMEM106C, KIF20A, TLR7, MCTP1, LGALSL, BANK1, TLR2, IRS2, TNFRSF13C, DUSP3, C1QA, ADAM19, KIT, SPTBN1, MNDA, MZB1, PAK1, CA2, CHPF, SKA1, H2AC11, H3C2, MBOAT7, C19orf33, RPLP0, TLR8, SH3BGRL2, FGL2, PECAM1, GRIP1, GP9, SLC11A1, STXBP2, EFHD2, MCM5, FCGR3B, IDH2, CYBB, VAMP5, TIMP3, MAFB, SPI1, SCARB2, LILRB1, TACSTD2, NFKBIA, WARS1, MYB, TNFRSF18, CD200, CD3G, TMSB4X, ASGR1, SPCS3, BMP6, GPBAR1, NCAPH, SCN9A, CD14, RPLP1, KCNMA1, KCTD12, HNRNPAB, HBD, HJURP, CLEC4C, AJAP1, CENPW, TRABD2A, IRF4, BAZ2B, BACH2, H1-5, GZMA, CENPN, RAB11FIP1, SPCS1, TRAF4, KIAA0930, ACTB, S100A8, HNMT, DNAJB11, VPREB1, TLR4, SGMS2, CSF2RA, CEBPD, ANLN, BID, MYLK, POLQ, MED12L, MYDGF, SCPEP1, MELK, MS4A2, ENTPD1, RRAS, PLAC8, LGALS3, DMXL2, SMIM5, WSB1, AURKB, MEF2C, NPC2, ITGAX, HBB, CLSPN, EZH2, ZFP36L1, CCR2, NUF2, BCL11B, TRIP13, PPT1, FKBP11, CTBP2, SAMD4A, COL6A2, CST3, FCRL1, TREML1, DAAM1, CLEC7A, BEND2, YBX3, CLPTM1L, CD86, DAB2, OSTC, PIK3AP1, ST6GALNAC4, NDRG2, H2AC12, HCK, SELL, VNN2, KLF6, LPAR6, LILRA1, KLRF1, KIR2DL3, CDC6, SLC1A5, F2RL3, AOAH, ANP32E, TYMS, SSPN, TAGLN2, CIP2A, H3C8, JDP2, FES, IL7R, CRTAP, VSTM1, FHL1, CYP1B1, HLA-DRB5, H1-0, KLF4, TMEM158, RUFY1, SEL1L3, H2AX, PTGDS, PPP1R14B, CXCL3, LRRK2, SNCA, IL18, TMEM40, MARCKSL1, CCDC34, CXCL16, LYST, H2AC6, C1QC, IL17RA, PPBP, GNG7, MAP3K8, ATAD5, NAV1, SLC44A1, SIRPA, LPCAT2, TTN, CBFA2T3, CDCA3, SLC7A7, LAPTM4B, SLC12A3, CPA3, S100A12, CDCA2, ZNF106, ABCB9, CEP55, GZMM, NCOA3, DEPDC1B, ALAS2, CD300A, PPA1, EVI5, SLC40A1, UBE2T, TUBB6, ODC1, IDO1, CSF2RB, NFIB, NCOA4, IFI30, CTSC, TSC22D1, MAP3K7CL, ADGRE2, BCL11A, BNC2, AP1S2, CST7, CD9, CD79B, TP53INP1, FAM111B, PLD4, PF4V1, MT1G, APOBR, C1QB, MAP3K20, CCDC88A, RGS1, RELT, TNFRSF17, DOK3, LRRN3, LILRA2, ACTG1, CRIP1, INPP4B, TRIM58, SLC24A4, SUB1, CLEC4D, MYOF, SPN, CD33, BATF3, PTTG1, DUT, SLC31A2, SPIB, SYTL4, LAYN, SPAG5, H2BC9, SLFN14, CD2, SRM, BLVRB, CLC, HMMR, BCL7A, MEFV, IL2RB, CCNB2, MYADM, JUP, TUBA1B, MPP1, CLEC10A, TPSB2, SULF2, MYL9, CCNA2, FXYD2, NCEH1, SMOX, LGALS9, PLA2G7, BRI3, SESTD1, TKT, RHOB, RNASE6, CLEC4A, RGS6, AHR, SLC7A11, THBD, FCN1, RGS2, TMEM144, TCF7, MTSS1, BEX3, LYAR, FKBP15, LTA4H, SLC4A3, ITPRIPL2, RRBP1, TSPO, LILRB4, ATP6V1A, GRAP2, S100A10, KLRC2, HLA-DQB1, CASP1, SLC38A11, NCAPG2, CXCR6, APP, ARPP21, ATP1B3, ASAH1, DAPK1, CTTN, ADISSP, CYP27A1, ZNF703, LIPA, SULT1A1, HDAC9, ACSL1, THBS1, CD72, TNFRSF21, PRAM1, ARHGAP6, NAIP, CDCA7L, CSF3R, MT2A, MPEG1, CA8, PROC, FNDC3B, RCAN3, KIR3DL2, LGMN, STAT1, FPR3, H2AC14, KDM1B, TNFAIP3, RAMP2, ZFAT, GYPA, CEBPB, ASPM, SORT1, LYPD2, TMT1A, NAP1L1, ATP6V1B2, AKR1C3, DEPTOR, CDH1, GATA1, CD8B, ISOC2, TUBB4B, RASD1, TCF4, CDA, PRSS23, CXCL8, DERL3, FTL, RTKN2, GFI1B, NPDC1, CAPG, UNC93B1, SHTN1, GBP2, NAMPT, DTHD1, PPIB, BCL2A1, ZSWIM6, POU2AF1, PDIA6, BTK, PTPRE, LILRA6, CKS1B, SCAMP5, BUB1, RAB10, NELL2, PARVB, CYFIP1, GLIPR1, TMPO, SLAMF7, TPSAB1, ANKRD22, SEC61G, SLAMF8, EOMES, PPP1R17, GTSE1, BASP1, SNN, E2F8, SERPINA1, ERLEC1, EMID1, FCRL3, FCGR1A, SLC27A2, MFAP3L, LMNB1, SP140, CYBA, KIRREL3, ERG, CAMKK2, SLC15A4, CIMAP1B, CD4, ZFAND5, BHLHE41, CLEC4E, H2BC11, NIBAN1, IL2RA, ALOX12, FADS1, ID3, NR4A2, IFNGR2, MAP7, ZNF503, BIRC3, FAM81B, DYNC2I2, DSEL, HLA-DMB, PTGIR, ZNF683, CAVIN2, SELENOS, PLAAT2, TALDO1, NIBAN3, TSHZ2, MATK, FBP1, TNFRSF8, HOXA7, KIF23, TPP1, CCL5, KNL1, PLXNB2, ID1, ABI3, YWHAH, GAS6, TCF7L2, CTSL, GINS2, CDK14, PLK1, GNG11, DOCK5, LAMP5, TENT5A, CYP4F22, LYN, AHSP, H3C7, NKG7, CNKSR3, S100A4, BLK, PYGL, CDK6, MCL1, ZWINT, CEBPA, C1orf21, TPM2, PLEKHG1, SELENBP1, SEC61B, CCR7, PMAIP1, ASF1B, E2F7, SPATS2L, PASK, IGSF6, BST1, SMPD3, SRGN, NOPCHAP1, TSPAN33, CHEK1, SLC43A2, TMEM170B, LACTB, PEBP1, NBPF14, NMU, SKAP2, UCHL1, CPVL, FPR1, HSPG2, CFP, BIK, NEK2, PTGS1, TESC, XCR1, TRIB1, MS4A1, TXNDC5, PKIB, SH3BP2, TLR5, CDCA5, PDLIM1, RAB3D, GAS7, GNS, MCM6, TLR10, AKAP19, ITGB5, P3H2, MAN1A1, PLPP5, H1-10, CKS2, CAV1, SPC25, DTL, LMO4, ATP1B1, CD300C, MMD, CDKN1A, ADGRE1, DPPA4, RUBCNL, UHRF1, HLA-DOB, TMSB10, SMCO4, EGLN3, PRELID1, TIFAB, FBXL5, CSTA, HM13, GLDC, RGS18, LTBP1, BMP8B, CTSH, CD300E, NEIL1, CEP78, EBF1, CKB, HBM, ANXA2, FEN1, FANK1, NCR3, TSPAN13, FBXO5, GCSAML, HOPX, FCER2, PTPN6, F5, CD19, PNOC, NACC2, SPECC1, CD40LG, C1orf54, EPHB6, ANKRD28, HEMGN, PMP22, SIDT2, ALOX5AP, KIF4A, LY86, CHI3L2, LEF1, HDLBP, NLRP7, TNFSF13B, CDK1, ORC6, DPYD, ADA2, MAD2L1, EMILIN2, AREG, SIRPB1, TNFRSF13B, MXD3, PPM1F, ARHGAP18, AQP3, CNRIP1, PERP, CSF1R, MS4A6A, ARHGAP26, TMEM154, TBC1D8, GYPB, CD3D, IER5, SYNGR2, PLAGL2, NEGR1, CDC45, CDT1, GAPDH, PTCRA, RTN1, CRISPLD2, BACH1, CFD, RPA3, NOTCH4, DUSP4, AXL, SAT1, JCHAIN, LY96, CDCA7, RBM47, DHFR, NUSAP1, CENPA, ALDH2, SLC45A3, OLIG1, ARHGEF40, H1-4, P2RY14, GK, RETN, TYMP, NAGA, RASSF4, NAGK, HOXA10, PSAP, NRIP1, HRH2, ID2, FHL2, DIAPH3, MS4A4A, MTHFD2, ADGRE5, PLAUR, VCL, POU2F2, INSIG1, GNAQ, SEC14L1, CR1, GMPR, MLEC, CXCR3, H2AZ2, CLEC9A, MAF, PBX1, WDFY4, SLC2A5, KRT1, CENPF, CTDSPL, CD180, CD160, PLEK, GLUL, APOE, THEMIS2, LTB, MCM10, SMC6, IFITM2, CCNF, IGFBP3, FTH1, PHGDH, ABCC3, MEIS1, STXBP6, MCM7, NUP214, SLC7A5, C5AR2, BRCA1, GMNN, TNFAIP2, P2RY6, GGH, RHOC, NAAA, SNX3, IGL, FGD4, GM2A, GRK3, BAALC, SGO1, IL4R, ZNF521, APAF1, MME, KLF10, TFEC, LFNG, TAL1, ARK2C, C19orf38, ITM2C, PLEKHD1, WDFY2, COL1A2, GNAI2, ALDH3B1, CDCA8, ACER3, KIFC1, NDC80, GCH1, IGSF10, SLC4A1, BEND6, VPREB3, COL24A1, OASL, TRPS1, HK3, UPK3A, JUNB, FAM13A, STON2, IFITM3, ANKRD37, HLA-DMA, GSTP1, MSRB3, SCIMP, GNB4, PTGDR, FOXP3, ASGR2, KCNG1, CDC25C, DSE, TMTC1, HOMER3, MYL4, ARID3A, P2RY13, UBE2S, ATF5, NCAM1, SLC4A10, CRHBP, TBX21, MGLL, SKA3, JUN, CCR10, MT-CO2, TIMP2, MSR1, ANXA5, CX3CR1, TK1, DPYSL2, TMEM176B, LMAN1, RNASE1, EPSTI1, HOXA9, IGLL1, PLBD1, MTMR11, SDCBP, RAD51AP1, PRSS2, OSBPL10, KDELR2, IRX3, TTK, PEAR1, TPPP3, STEAP4, TBXAS1, RASSF2, HBG2, CTLA4, APOBEC3G, RBP7, BUB1B, RASSF6, PKM, H2AC16, CLIC3, FCGR2B, HPGD, ERICH5, ACSL4, F13A1, HMGA1, CCNB1, E2F2, MYCL, PATL2, PFN1, PPM1N, CXXC5, ORAI2, ABHD5, CHN1, TUBB1, PRDM1, ITGA4, SRPX, IL32, CTSW, PDZK1IP1, CLDN5, TOP2A, RNF130, CMTM6, FAM221B, S100A11, SHD, CALR, FZD3, IFI6, CD28, GZMB, RIN2, MYD88, CUX2, BMP2K, CMC1, ICAM4, TFRC, IGF1, ARID5B, TET2, MT-CO1, MMRN1, MAPKAPK3, NRGN, OAS1, ATP2B1, CNTNAP2, CTSZ, FCRLA, SOD2, CD63, ETS2, FCGR3A, VOPP1, NPR3, CD68, PRR11, SPTSSB, UNC119, STX11, HLA-DQA1, FGD2, CTSD, HBA2, SCARA5, CCR4, SDF2L1, MFSD1, KCNK10, BLVRA, HSP90B1, HMOX1, VSIR, NCF2, KIR2DL4, SLC8A1, IL18RAP, PDIA4, ESAM, ACTN1, MAL, LILRA4, PSMA4, CHST2, DSCC1, JAK2, OGFRL1, CD302, IRF5, IKZF2, SH2B3, SPON2, COL26A1, S1PR5, TDRD1, MCM2, PMEPA1, PRDX4, CCR9, PACSIN1, CENPU, IFIT2, SLC25A37, SPC24, KPNA2, SLC2A3, CYB561A3, CENPE, ELL2, IL13RA1, CLIC2, SYNGR1, L1TD1, PHACTR2, ANXA4, SMC2, HSPA5, KIF13A, TTC38, CLEC12A, EMP1, MAPKAPK2, MYO1E, MYBL2, FGR, CCDC167, LRRC26, ADGRG1, EHBP1L1, GP1BA, CPNE5, RAB7B, SEMA4A, ARHGAP24, CD69, CIITA, ALDH1A1, EGR1, GRINA, P2RX1, SERPING1, GAPT, AQP9, ZMAT4, TIGIT, HHEX, SYNE2, NCF1, CLDND1, CD83, HAVCR2, SGO2, SLC2A6, NRP1, FUT7, IGLL5, AURKA, SPINT2, IMPA2, METRNL, RAB32, GRN, IRAK3, PSME2, SWAP70, LILRB2, GPNMB, CD247, TIMD4, HSPA6, GUCY1B1, QKI, SMIM14, CAT, PROM1, RD3L, TPX2, HIP1, SNX18, GATA3, CYRIA, ZBTB32, PARP14, ISG20, APLP2, GZMK, RORA, C1orf162, NT5C3A, SCN1B, LCP1, CISH, ASIP, TTYH3, AIM2, TNFSF10, CCDC191, BRIP1, SERPINB1, RAB27B, CNTLN, CTNNA1, CD1D, CMTM5, LGALS1, CHST15, HGF, RALGPS2, NREP, SHCBP1, SAMD3, C9orf72, CTNNAL1, PRSS57, IL6R, PHACTR1, SOX5, CLNK, PRDX1, EPHB1, DST, RASGRP3, KIR3DL1, TNNI2, KCNK6, XCL2, APOBEC3A, HLA-DOA, CD7, NCKAP5, SIGLEC6, NT5DC2, NFKBIZ, SNX10, STX7, RASGRP4, LYZ, RHEX, CCND2, CD24, FOS, TUBA1C, NINJ1, C5AR1, MEGF9, HES4, ZDHHC1, LAT2, CD79A, CYYR1, MX1, ADAM28, CAMK4, SPTLC2, HAMP, CAMK1, TCL1A, FCER1G, PALD1, LGALS12, SLITRK5, HSPA1A, SEC11C, S100A9, KLK1, TUBB, CENPM, KLRB1, PCLAF, RUNX2, CIT, CCL4L2, IRAG2, H1-2, ARHGAP11A, RRM2, KLF1, CASP5, PTAFR, PRKAR2B, CUX1, HMGA2, ATAD2, RXRA, CRIP2, RHOQ, HPGDS, STAG3, CA1, PSTPIP2, CKAP4, HS3ST1, FKBP1A, KLRG1, KLHL14, MGST1, EGFL7, EAF2, GSN, PPM1J, ZNF462, CD1E, MYOM2, YBX1, FCER1A, IRF7, TUBA1A, ELOVL7, PDK4, PF4, LMO2, COCH, PRCP, LILRA5, HMGB3, MSRB1, OAZ1, MT1E, TREM1, MS4A3, GBP4, CORO1C, CD36, ADAP2, PBK
Column: jci-134-178711-s160.xlsx-PBMC-Gene

Genes (72): CTR9, PHYH, ID2, SP140L, PTGER4, DNAJA1, DGKD, PPP1R2, HSP90AB1, SF3A1, CD96, DNAJB1, ANKRD10, IER2, NABP1, PHLDA1, ODC1, RAC2, FUS, UBB, EIF4A2, STAT3, FOXO3, ID1, SERPINB1, ARHGAP10, PFKFB3, HSPH1, TRABD, SLC2A4RG, MAP3K1, HSPA8, RNF167, SLC20A1, CD69, TXNIP, ZFAND2A, H2AX, HSPE1, SRSF2, MYLIP, PTPN7, PRNP, EGR1, BRD2, IFRD1, VAMP2, PLK3, JUNB, JOSD1, HDAC7, H3-3B, TRA2A, SOCS1, HAX1, SOD1, NR4A1, GRINA, SDCBP, UBE2S, ATF3, KLF6, IKZF1, CUTA, HSP90AA1, GBP2, FXYD5, TUBA4A, JUND, CITED2, LEPROTL1, ITGA4
Column: jci-134-178711-s161.xlsx-Common-Top_shared_genes

Genes (52): FLT3LG, CSF2, BTLA, CCL20, IL16, CXCL11, BAG6, CXCL10, IFNG, CCL5, TNF, MDK, TGFB1, GAS6, TNFSF13B, TNFSF9, CCL17, CCL8, CSF1, CCL4, CCL22, CCL3, RARRES2, VEGFA, ANXA1, SPP1, SEMA3C, XCL2, LTA, WNT5B, C3, CD40LG, CTSG, GRN, MIF, LGALS9, TNFSF12, NAMPT, CCL3L1, IL1B, CXCL16, XCL1, CXCL9, CXCL12, CD70, CCL2, CCL13, VEGFB, TNFSF10, TNFSF14, GZMA, CCL19
Column: jci-134-178711-s163.xlsx-Sarcoid-ligand

Genes (44): CCR7, TNFRSF1A, FZD1, PLXND1, NCR3, XCR1, CMKLR1, CD44, IL1R2, NUCLEOLIN, TNFRSF10A, FPR1, TNFRSF9, FZD3, LTBR, MERTK, HAVCR2, CXCR3, TNFRSF14, F2R, SDC4, CCR5, TNFRSF12A, CSF1R, C3AR1, SORT1, SDC2, FLT3, CCR4, CCR6, FZD2, TNFRSF1B, CD27, FLT1, CD4, AXL, CCR1, CCR2, CXCR4, FPR2, PTPRC, CXCR6, TNFRSF13C, LRP1
Column: jci-134-178711-s163.xlsx-Sarcoid-receptor

Genes (20): TNFSF14, IL4, TNFSF13B, LTA, BTLA, NAMPT, VEGFA, TNF, CD70, TNFSF12, CD40, GRN, MIF, IL1A, FLT3, SPP1, IL16, CRYGC, TNFSF10, TNFRSF9
Column: jci-134-178711-s163.xlsx-Sarcoid-pathway_name

Genes (34): CD40LG, LGALS9, VEGFA, NAMPT, CXCL11, TGFB1, BAG6, XCL1, VEGFB, GRN, TNFSF14, SPP1, CCL3L1, TNFSF9, GAS6, MIF, CCL3, CXCL13, BTLA, SEMA3C, TNF, CSF1, C3, CCL19, CCL5, IFNG, ANXA1, XCL2, IL1B, CXCL10, CXCL9, IL16, CCL13, CXCL12
Column: jci-134-178711-s163.xlsx-NonSarcoid-ligand

Genes (24): IL1R2, PTPRC, CCR1, CXCR3, CXCR4, FLT1, CD44, SORT1, XCR1, C3AR1, TNFRSF14, AXL, CD4, NCR3, CSF1R, TNFRSF1A, TNFRSF1B, TNFRSF9, MERTK, FPR1, PLXND1, CCR7, INSR, HAVCR2
Column: jci-134-178711-s163.xlsx-NonSarcoid-receptor

Genes (13): GRN, CD40, TNF, TNFSF14, IL1A, TNFRSF9, BTLA, IL16, VEGFA, NAMPT, CRYGC, SPP1, MIF
Column: jci-134-178711-s163.xlsx-NonSarcoid-pathway_name

Genes (92): CXCL2, WNT2, CXCL9, IGF1, CCL4, TNFSF10, ANGPTL2, CCL18, SEMA3D, TGFB1, GDF11, CX3CL1, ANXA1, POSTN, CSF1, AREG, TNFSF14, CXCL11, TGFB2, IFNG, CCL2, PDGFA, VEGFB, TNFSF12, XCL2, OSM, CCL22, IL7, PDGFC, CXCL8, EREG, LTA, MIF, LGALS9, WNT5A, CSF2, FGF2, CXCL16, FLT3LG, C3, IL1B, PGF, IL16, BAG6, TNF, XCL1, VEGFA, SEMA3A, RARRES2, GRN, ADM, KITLG, NAMPT, CTSG, PROS1, TNFSF13B, WNT10A, CD70, ANGPTL4, GZMA, GAS6, CXCL10, IL34, VEGFC, CD40LG, WNT5B, BTLA, CCL3, TNFSF9, SPP1, CCL19, CCL13, BMP2, CCL5, CCL17, PTN, PDGFB, CCL3L1, ANGPT2, CXCL1, SEMA3C, EDN1, CXCL12, CXCL13, MDK, CXCL3, TGFB3, HBEGF, CCL21, CCL8, CCL20, FGF7
Column: jci-134-178711-s163.xlsx-Comparative-ligand

Genes (73): MERTK, FZD7, SDC3, CSF1R, EDNRA, SDC1, FZD3, CDH5, CXCR3, CD27, LRP1, CCR2, IGF1R, LTBR, FPR2, CALCRL, FPR1, CCR5, HAVCR2, TNFRSF9, CCR4, NUCLEOLIN, CCR1, FZD10, TNFRSF1A, FGFR1, PLXND1, TEK, CX3CR1, FLT3, CXCR5, F2RL3, CXCR4, FLT1, XCR1, CXCR6, CD44, PDGFRA, FZD1, AXL, TNFRSF14, ACKR1, CD4, F2R, CCR7, EDNRB, ACKR2, NCR3, INSR, EGFR, FZD2, TNFRSF12A, C3AR1, PTPRC, CMKLR1, CDH11, KDR, CCR6, MCAM, SDC4, TLR4, LILRB3, TNFRSF10A, SORT1, ACKR3, TNFRSF1B, SDC2, FLT4, PDGFRB, TNFRSF13C, FZD6, KIT, IL1R2
Column: jci-134-178711-s163.xlsx-Comparative-receptor

Genes (29): FLT3, IL2, CD40, LTA, PROS1, TNFSF14, GRN, CD70, RNASE2, IL1A, TNFSF13B, EGF, IL16, TNFSF10, PTN, KIT, TNFRSF9, NAMPT, TNFSF12, BTLA, TNF, SPP1, IGF1, IL4, CALCR, CRYGC, MIF, VEGFA, OSM
Column: jci-134-178711-s163.xlsx-Comparative-pathway_name

Paper: PMC11364400
